Paper: PMC12746439
Source: Rummagene, which extracts columns of genes from supplementary tables. Genes are given as human symbols even where the study used another organism, and not in the table's order.

Column: el5c01783_si_001.pdf-1-Overtone
Genes (5): F11, F3, F5, F7, F9
